Paper: PMC12583042
Source: Rummagene, which extracts columns of genes from supplementary tables. Genes are given as human symbols even where the study used another organism, and not in the table's order.

Column: frma-10-1644408.nxml-Table_8-Molecule
Genes (7): LGR5 BMI1 LGR4 PROM1 DCLK1 CD44 LGR6
